Paper: PMC8918660
Source: Rummagene, which extracts columns of genes from supplementary tables. Genes are given as human symbols even where the study used another organism, and not in the table's order.

Column: fpsyt-13-814828.nxml--Unnamed_0
Caption: severity of depression, multivariable regression analysis and correlation analysis were conducted. As shown in **Table 3**  Correlations and multivariable regression analyses among serum biological indicators and HAMD-24 total scores in different groupsACTHCORTB = 0.023, β = 0.399, Pr = 0.064, PM = 4.519CRHIL-1βIL-6B = 0.010, β = 0.312, Pr = 0.140, PM = 4.519NLRP3TLR4BDNFDA
Genes (7): NLRP3, CORT, TLR4, POMC, IL6, CRH, BDNF
